Source: Rummagene, which extracts columns of genes from supplementary tables. Genes are given as human symbols even where the study used another organism, and not in the table's order.

Genes (7): CA12, CSTA, FABP5, JUP, PERP, S100A8, SFN
Column: 1471-2407-12-223.nxml--Transcript
Caption: also associated with shorter TTR, but the trend did not reach statistical significance (Table **3**)  Impact of gene expression levels in LN samples on TTR and its significanceSFNCA12JUPCSTAS100A8FABP5PERP

Paper: PMC3414830
